Paper: PMC7831653 (part 2 of 5)
Source: Rummagene, which extracts columns of genes from supplementary tables. Genes are given as human symbols even where the study used another organism, and not in the table's order.

Column: mmc4.xlsx-Neuro-COVID_vs_VE_-_TcMeta-gene
Genes (756): A1BG AASDHPPT ABHD3 ACAP1 ACTG1 ACTN1 ACTR2 ACTR6 ADAR ADD3 ADH5 ADNP ADPRM ADSS2 AHNAK AHSA1 AKNA ALDOA ALYREF ANP32A ANP32B ANP32E ANXA2 ANXA7 APOBEC3G APOBEC3H APOE APOL2 APOL6 ARGLU1 ARHGDIB ARHGEF3 ARID5B ARIH1 ARL14EP ARL6IP1 ARLN ARMH1 ARPC2 ARPC4 ARRDC3 ASH1L ATM ATP5F1E ATP5ME ATP5MK ATP5PO ATP6V0C ATP6V1E1 ATRX AZI2 B2M B4GALT1 BANF1 BAZ1A BBX BCL2 BCLAF1 BEX2 BEX3 BEX4 BIRC3 BORCS5 BPTF BRD4 BRI3 BRK1 BST2 BTF3L4 BTG2 BTN3A1 BTN3A2 BTN3A3 BUB3 BUD23 BZW1 C12orf57 C12orf75 C16orf54 C1D C1QA C1orf56 C6orf62 CALCOCO2 CALM2 CALR CAPZA1 CARD16 CASP1 CBLL1 CCDC107 CCL3 CCL4 CCL5 CCNI CCNL1 CCR7 CCT3 CCT4 CCT5 CCT8 CD164 CD247 CD300A CD38 CD47 CD48 CD52 CD53 CD55 CD69 CD74 CD99 CDC42 CDC42SE1 CDC42SE2 CDV3 CEBPB CENPK CEP350 CGGBP1 CHD2 CHD8 CHMP4A CHMP5 CHURC1 CIMAP1B CISH CLDND1 CLEC2D CLIC1 CMPK2 CMTM8 CNN2 CNOT6L COA6 COMMD6 COPE COPS9 CORO1B COX7A2 COXFA4 CPA5 CPNE1 CRBN CREBRF CRIP1 CRTC3 CSDE1 CSNK1A1 CSNK2B CST7 CSTB CTBP1 CTNNB1 CTR9 CTSS CTU1 CXCR4 CXCR6 CYSLTR1 CYTIP DAZAP2 DDX24 DDX3X DDX5 DDX52 DDX6 DDX60 DDX60L DEK DHPS DHRS4 DHX58 DIP2A DNAJA1 DNAJA2 DNAJC15 DPEP2 DRAP1 DTX3L DUSP2 DYNLL1 DYNLT1 ECH1 EEF1A1 EEF1B2 EEF1D EEF1E1 EFHD2 EIF1AX EIF2AK2 EIF2S2 EIF2S3 EIF3E EIF3J EIF3M EIF4A2 EIF4A3 EIF4E3 EIF5A EIF5B EIF6 ELF1 ELK4 EMC2 EMG1 EMP3 EPSTI1 ERAP2 ERH ERP29 ERP44 ETNK1 ETV6 EVI2A EVI2B EXOSC1 EXOSC6 F8A1 FAM107B FAU FBXO6 FCER1G FCMR FHIT FKBP11 FLNA FNDC3A FOXP1 FTH1 FTL FUBP1 FUT7 FXYD5 FYB1 G3BP1 GABARAP GAPDH GBP1 GBP2 GBP3 GBP4 GBP5 GCC2 GGPS1 GHITM GIMAP1 GIMAP2 GIMAP4 GIMAP6 GIMAP7 GLG1 GLS GNAS GNB1 GNG10 GNLY GPBP1 GPCPD1 GPR155 GPR171 GPR174 GPR183 GPR65 GPSM3 GPX4 GSDMD GSPT1 GSTO1 GSTP1 GTF2B GUK1 GZMA GZMB GZMH GZMK GZMM H1-10 H1-2 H3-3B H4C3 HAPLN3 HAT1 HBA1 HBA2 HBB HBP1 HEBP2 HELB HELZ2 HERC5 HERC6 HIF1A HIGD2A HIPK1 HLA-A HLA-B HLA-DRA HLA-E HLA-F HMGB1 HMGB2 HMGN2 HMGN4 HNRNPA2B1 HNRNPAB HNRNPC HNRNPD HNRNPDL HNRNPF HNRNPH1 HNRNPH2 HNRNPK HNRNPR HNRNPU HOPX HSH2D HSP90AA1 HSP90AB1 HSPA5 HSPD1 HSPH1 ICAM2 IFI16 IFI27 IFI27L2 IFI35 IFI44 IFI44L IFI6 IFIH1 IFIT1 IFIT2 IFIT3 IFIT5 IFITM3 IFNAR1 IFT38 IK IKZF3 IL2RB IL2RG IL32 IL7R IPCEF1 IRF1 IRF2 IRF3 IRF7 IRF9 ISG15 ISG20 ITGAX ITGB2 ITM2A ITM2B ITM2C JADE2 JAK1 JAK2 JAK3 JUN JUNB JUND KAT6A KHDRBS1 KIF2A KIR2DL4 KLF2 KLF6 KLRC1 KLRC2 KLRD1 KLRF1 KMT2A KPNB1 KRT10 LAG3 LAMP1 LAP3 LAPTM5 LDHA LDHB LEF1 LENG1 LGALS1 LGALS3BP LGALS9 LIME1 LIMS1 LINS1 LLPH LRPAP1 LTB LY6E LY96 MACROH2A1 MAF MAML2 MAP3K1 MATK MBNL1 MCL1 MDH1 MDM4 MED6 MFAP1 MGAT4A MITD1 MKNK2 MKRN1 MOB1A MOB4 MORC3 MOSPD3 MPLKIP MRPL12 MRPL21 MRPS18B MRPS31 MRPS33 MT2A MTLN MTPN MX1 MX2 MYC MYCBP2 MYL12A MYO1G MZT2A MZT2B N4BP1 N4BP2L2 NACA NAP1L1 NAP1L4 NAPA NASP NBPF12 NCAM1 NCF1 NCOR2 NDUFA1 NDUFA11 NDUFA3 NDUFA9 NDUFB1 NDUFB10 NDUFB5 NDUFS2 NEMF NFE2L2 NFKB1 NFKBIZ NME2 NMI NOL8 NOP53 NPAT NPM1 NSA2 NSUN6 NT5C3A NUB1 NUCB2 NUCKS1 NUCLEOLIN NUDC OAS1 OAS2 OAS3 OASL OAZ1 ODF2L OGT OMA1 OST4 OVCA2 PAGR1 PAK2 PAPOLA PARP10 PARP11 PARP12 PARP14 PARP9 PASK PAXX PCGF5 PCMT1 PDCD4 PDCD6IP PDE3B PDIA3 PFDN2 PFDN6 PFKP PGK1 PGRMC2 PHACTR2 PHF11 PIK3IP1 PIK3R1 PIM2 PIM3 PIP4K2A PLAAT4 PLAC8 PLEC PLIN2 PLSCR1 PLSCR3 PMAIP1 PMF1 PNISR PNPT1 PNRC1 PNRC2 POLD4 POLR2B PPAN PPHLN1 PPM1K PPP1CB PPP2R5C PPP4C PRDM1 PRELID1 PRKACB PRKAR1A PSIP1 PSMA1 PSMA2 PSMA3 PSMA4 PSMA5 PSMB1 PSMB3 PSMB7 PSMB8 PSMB9 PSMC6 PSMD4 PSME1 PSME2 PTMA PTP4A2 PTP4A3 PTPRA PTPRC PURA PYHIN1 QKI RAB14 RAB21 RAB5C RAB7A RACK1 RAD21 RASGRP1 RBCK1 RBM39 RBM43 RBM7 RBX1 REXO2 RFLNB RGS1 RGS19 RHOC RICTOR RIGI RIPOR2 RNF19A RNF213 RSAD2 RSL24D1 RSRP1 RTKN2 RTP4 S100A10 S100A4 S100A6 S100B S1PR4 SAMD9 SAMD9L SAMHD1 SAT1 SATB1 SCAF11 SCGB3A1 SDHD SEC11A SEC61G SELL SEPTIN6 SEPTIN7 SERBP1 SERF2 SERINC1 SERPINB9 SET SETX SF3B1 SFT2D1 SH2D1B SH3BGRL3 SHFL SKAP1 SKP1 SLAIN2 SLC25A6 SLC38A1 SLC38A2 SLC3A2 SLF1 SLFN5 SLX9 SMAP2 SMCHD1 SMNDC1 SNRNP27 SNRPD3 SNRPE SNX6 SOCS1 SOCS3 SOD1 SP100 SP110 SPATS2L SRGN SRSF2 SRSF3 SRSF5 SRSF6 SRSF7 SSR2 ST13 STAG2 STAT1 STAT2 STAT3 STAT5A SYF2 SYNCRIP SYNE2 TAB2 TAF10 TANK TAP1 TAP2 TAPBP TARBP1 TARS1 TAX1BP1 TBC1D4 TBL1XR1 TCF7 TERF2IP TGFB1 THUMPD1 TMA7 TMBIM4 TMBIM6 TMEM123 TMEM140 TMEM258 TMEM273 TMEM59 TMPO TMSB4X TNF TNFRSF14 TNFSF10 TNFSF13B TNRC6B TOMM5 TOMM7 TOP1 TOR1AIP2 TP53 TRA2A TRAFD1 TRANK1 TRAPPC2 TRAPPC4 TRIM21 TRIM22 TRIM38 TRIM56 TRIM69 TRMT13 TSFM TSHZ2 TSNAX TSPO TSPYL1 TTC14 TULP4 TXK TXNIP TXNL4A TYMP TYROBP U2SURP UBA52 UBALD2 UBB UBC UBE2L6 UBE2M UBE2R2 UBL5 UBLCP1 UBQLN1 UBXN11 UGCG UGP2 UQCR11 UQCRC2 USP15 USP18 UTRN VAMP2 VCPIP1 VDAC2 VIM VMP1 WAC WBP1 WDR82 XAF1 XCL2 XIAP XPO1 XRCC5 XRN1 XRN2 YBX1 YIPF4 YME1L1 YWHAE ZBP1 ZBTB20 ZC3H15 ZC3HAV1 ZCCHC2 ZGPAT ZNF292 ZNFX1 ZRANB2 ZYX

Column: mmc4.xlsx-Neuro-COVID_vs_VE_-_DCMeta-gene
Genes (535): A2M ABI1 ABR ACTB ACTR3 ADAM19 ADAP2 ADAR ADISSP AGPAT3 AHNAK AIF1 AIG1 AKIRIN2 ALDH3B1 ALKBH7 ALOX5 ANKRD13D ANXA1 ANXA5 AOAH APEX1 APLP2 APOE APP ARHGEF10L ARHGEF40 ARL6IP4 ARPC1B ARRB2 ARRDC4 ASGR1 ATP1B1 ATP6V0A1 ATP6V1G1 ATP8B4 AVPI1 B2M B3GNT5 BASP1 BCL11A BCL2 BCL2A1 BHLHE41 BMP2K BRI3 BST2 BTF3 C12orf75 C1QA C1QC C3 C3AR1 CACNA2D3 CALHM6 CAMK1 CAMK1D CAPZA1 CATSPER1 CCDC112 CCDC50 CCL5 CD14 CD163 CD164 CD1C CD1D CD1E CD247 CD27 CD2AP CD300E CD302 CD33 CD36 CD3D CD3E CD3G CD52 CD63 CD81 CD86 CD9 CDKN2D CEBPA CEBPB CEBPD CHCHD10 CHCHD2 CHMP5 CIB2 CIITA CKS2 CLEC10A CLEC12A CLEC4A CLEC4C CLEC5A CLEC7A CLIC3 COBLL1 COL9A2 COLEC12 COPE COPRS COTL1 COXFA4 COXFA4L3 CPVL CSF1R CSF3R CSTA CTNND1 CTSH CTTNBP2NL CX3CR1 CXCL16 CXCR3 CXXC5 CYB561A3 CYBA CYFIP1 CYFIP2 DAD1 DDX5 DDX60 DEMA1 DENND6B DEPTOR DERL3 DHRS4 DHRS7 DHRS9 DNAJA1 DNASE1L3 DOCK4 DOK2 DPYD DTNA DUSP23 DUSP5 DUSP6 EEF1A1 EEF1B2 EEIG2 EIF2AK2 EIF3E EIF3K EIF4B EIF5A EIF5B EMILIN2 ENG ENPP2 EPB41L2 EPB41L3 EPHB1 EPS8 EPS8L2 EPSTI1 ERAP2 ERN1 ETHE1 ETS1 ETS2 ETV5 FBXO6 FCER1A FCGBP FCGR2A FCGR2B FCGRT FCHO2 FCN1 FERMT3 FGD4 FILIP1L FRAT2 FRMD4B FTL FUCA2 FUT7 FXYD5 GABARAP GAPDH GAS7 GBP5 GMPR GNAI2 GNLY GPAT3 GPR183 GPR34 GPRIN3 GPX4 GSN GZMA GZMB GZMK GZMM H1-10 H2AC6 H3-3A H3-3B HAVCR2 HBA2 HBB HCST HERC5 HESX1 HGSNAT HIGD1A HLA-A HLA-B HLA-DMA HLA-DPA1 HLA-DPB1 HLA-DQA1 HLA-DQA2 HLA-DQB1 HLA-DRB1 HLA-DRB5 HLA-E HLA-F HNMT HNRNPH1 HSD17B11 HSH2D HSP90B1 HSPA6 IDH3A IDO1 IER3 IER5L IFI30 IFI35 IFI44L IFI6 IFIH1 IFIT3 IFITM1 IFNGR1 IFNGR2 IGSF6 IL13RA1 IL17RA IL18 IL1R1 IL1R2 IL2RG IL32 IL3RA IL7R IRAK3 IRF1 IRF7 IRF8 IRS2 ISG15 ISG20 ITGAM ITGB2 ITGB5 ITM2B ITM2C JCHAIN KCNK17 KCNN4 L3MBTL3 LACTB LAMP5 LAP3 LAT LAT2 LBH LCK LDHB LGALS3 LGMN LILRA4 LMNB1 LMO2 LPAR6 LPCAT2 LRMDA LRP1 LRRC25 LRRC26 LST1 LTB LTC4S LY6E LY86 LYL1 LYST LYZ MAP1A MAP2K6 MAPKAPK2 MARCKS MARVELD1 MDFIC MEF2A MEF2C METRNL MICAL2 MITD1 MNDA MPEG1 MPST MRC1 MS4A4E MS4A6A MS4A7 MSN MSR1 MSRA MX1 MX2 MYBL2 MYL12A MYO1F MZB1 NAB2 NACA NAIP NAPA NCOR2 NIBAN3 NKG7 NLN NPC2 NT5C3A NUCB2 NUDT3 OAS1 OAS2 OASL OCIAD2 ODC1 OGFRL1 OPTN OSBPL11 OTULINL PABPC4 PACSIN1 PAIP1 PAPSS2 PARP10 PARP9 PDCD4 PDE4A PDIA3 PER3 PFN1 PHACTR1 PHB2 PHF11 PID1 PILRA PIM1 PIM3 PKIB PLA2G15 PLAC8 PLBD1 PLCB2 PLEK2 PLP2 PLXDC2 PML POLD4 POU2F2 PPIB PPM1K PPP1R14B PRAM1 PRELID1 PRR13 PSMA2 PSMA3 PSMA4 PSMB8 PSMB9 PSME1 PSME2 PSTPIP2 PTAFR PTCRA PTGDS PWWP2B PXDC1 QSOX1 RAB32 RAC1 RAPH1 RASD1 RASSF4 RBPJ RCBTB2 RGS10 RHOB RIPOR2 RNASE6 RNF130 RSAD2 RTN1 RUBCNL RYR1 S100A4 S100A6 SAMD9 SAMD9L SCT SDCBP SEC11A SEC61B SEC61G SELENOS SELL SELPLG SEPTIN1 SERP1 SERPINA1 SERPINF1 SHD SIPA1L1 SIRPA SIT1 SLAMF7 SLC15A4 SLC20A1 SLC25A37 SLC38A1 SLC44A2 SLC7A7 SLFN5 SMAP2 SMIM5 SMPD3 SNX29 SOCS1 SOWAHD SP110 SPCS1 SPCS2 SPECC1 SPI1 SPIB SPRED1 SRD5A3 SRGAP1 SRP14 SSBP4 SSR4 ST14 ST18 STAB1 STAT1 STAT2 STMN1 STRBP SUB1 SUMO2 SUSD3 SWAP70 SYNE2 TAP1 TAP2 TAPBP TBC1D12 TBL1X TBXAS1 TIAM1 TIMP1 TIMP2 TIPE3 TLR2 TMED10 TMEM14C TMEM220 TMEM255B TMEM273 TMIGD2 TMOD1 TNFAIP3 TNFRSF17 TNFRSF1B TPM2 TPT1 TRAM1 TREM2 TRIM22 TRIM69 TRMT1 TSPAN13 TSPAN32 TSPAN33 TSPAN4 TSPO TST TUBA1A TUBGCP2 TXN TYROBP UBA52 UBAC1 UBB UBC UBE2D3 UBE2J1 UBE2L6 UCP2 UGCG UNC93B1 UQCRH USP18 USP53 VASH1 VCAN VENTX VSIG4 XAF1 XBP1 XRN1 YBX1 YBX3 YWHAH YWHAZ ZFP36 ZFP36L1 ZFP36L2 ZNRF2 ZSWIM7 ZWINT

Column: mmc4.xlsx-Neuro-COVID_vs_VE_-_monoMeta-gene
Genes (1360): A1BG A2M AARS1 ABCA1 ABCE1 ABHD17A ABI3 ABR ACAP1 ACSL1 ACSL5 ACTB ACTG1 ADAM10 ADAM28 ADAM8 ADAM9 ADAMTSL4 ADAR ADGRE5 ADGRG6 ADI1 ADISSP AGTRAP AHNAK AHR AIF1 AIG1 AIM2 AK2 AKIRIN2 AKR1B1 AKR7A2 AKT1 ALDH2 ALKBH7 ANAPC15 ANKH ANKRD13D ANKRD22 ANO6 ANP32B ANTKMT ANXA2 ANXA2R ANXA4 AP1B1 AP2A2 AP2M1 AP2S1 AP5B1 APBB1IP APEX1 APLP2 APMAP APOBEC3A APOBEC3B APOBEC3C APOBEC3G APOBEC3H APOC1 APOE APOL1 APOL2 APOL3 APOL4 APOL6 APPL1 APRT AQP9 AREG ARF6 ARHGAP12 ARHGAP18 ARHGAP21 ARHGAP22 ARHGAP24 ARHGAP6 ARHGEF10L ARHGEF3 ARHGEF40 ARHGEF6 ARL4C ARL5A ARL5B ARL6IP4 ARL6IP5 ARL6IP6 ARPC1B ARRB2 ARRDC1 ASAH1 ASCL2 ASGR2 ASNS ASRGL1 ATF3 ATF5 ATG3 ATIC ATOX1 ATP2B1 ATP5F1D ATP5MC1 ATP5MC2 ATP5MC3 ATP5ME ATP5MG ATP6AP2 ATP6V0C ATP6V0E1 ATP6V1G1 AZI2 B2M B4GALT5 BACH1 BAG1 BAK1 BASP1 BATF BATF2 BATF3 BAX BAZ1A BBLN BCAT1 BCL11B BCL2A1 BCL3 BCL7C BEX4 BHLHE41 BIN1 BIRC3 BLNK BLOC1S1 BLOC1S6 BLVRA BLZF1 BMP2K BOD1L1 BRK1 BST1 BST2 BTF3 BTG1 BTN3A1 BTN3A2 BUD31 C12orf57 C1QA C1QB C1QBP C1QC C1orf162 C2 C21orf91 C3 C4orf33 CACUL1 CALCOCO2 CALHM6 CALM1 CAMK1D CAMK2D CAMK2N1 CAMKK2 CAMLG CAPZA1 CAPZB CARD16 CARS1 CASP1 CASP4 CASP5 CASP7 CASP8 CAT CBL CBR1 CCDC170 CCDC28A CCDC47 CCDC88A CCDC88C CCL2 CCL3 CCL3L1 CCL7 CCL8 CCNB1IP1 CCNI CCNY CCR1 CCR2 CCR7 CCT3 CD14 CD180 CD1D CD2 CD247 CD27 CD274 CD276 CD300E CD300LF CD302 CD36 CD38 CD3D CD3E CD3G CD4 CD40 CD47 CD48 CD52 CD53 CD69 CD70 CD74 CD81 CD83 CD84 CD96 CD99 CDC42 CDC42BPB CDC42SE1 CDK2AP1 CDK6 CDKN1A CDKN2B CDKN2D CDV3 CEBPA CEP350 CFAP97 CGAS CGGBP1 CHCHD10 CHCHD2 CHD1 CHD4 CHD6 CHD7 CHIC2 CHLSN CHMP5 CHST13 CIAO2B CIITA CIMAP1B CISD2 CISD3 CISH CLEC12A CLEC4A CLEC4E CLEC4G CLEC9A CLIC4 CLTA CLTC CMC1 CMC2 CMPK1 CMPK2 CMTM3 CMTR1 CNIH4 CNP CNRIP1 COA6 COLEC12 COLGALT1 COMMD6 COPRS COQ2 CORO1A COTL1 COX16 COX17 COX4I1 COX5B COX6A1 COX6B1 COX7A2L COX7B COXFA4L3 CPM CPNE2 CPQ CPVL CREBL2 CRISPLD2 CRTAM CRTAP CRYL1 CSDE1 CSF1R CSF2RA CST3 CSTA CTBP2 CTNNA1 CTNND1 CTSH CTSS CTSZ CTTNBP2 CTTNBP2NL CUL1 CX3CR1 CXCL10 CXCL11 CXCL12 CXCL9 CYBA CYBB CYBRD1 CYCS CYFIP1 CYP27A1 CYRIB CYSTM1 DAB2 DAP DAPP1 DARS1 DBI DBNDD2 DBP DCP2 DCTN2 DDIT3 DDT DDX46 DDX60 DDX60L DECR1 DEFB1 DEK DEMA1 DENND3 DENND6B DESI1 DGKD DGUOK DHRS4 DHRS7 DHX58 DNAJA1 DNAJC13 DNAJC15 DNAJC4 DOCK2 DPH3 DPP7 DPYSL2 DRAP1 DSC2 DST DTX3L DUSP1 DUSP2 DUSP5 DYNC1I2 DYNLT1 DYSF EAF1 EBPL ECE1 EDEM1 EEA1 EEF1A1 EEF1B2 EEF1D EEF1G EGFL7 EGR1 EGR2 EGR3 EIF1AY EIF2AK2 EIF2AK4 EIF3B EIF3F EIF3G EIF3H EIF3K EIF4B EIF4E3 EIF4EBP3 EIF4H EIF5A ELOC EMC7 EMILIN2 EMP3 ENG ENPP2 ENTPD1 EPB41L2 EPB41L3 EPHB6 EPS15 EPS8 EPSTI1 ERAP2 ERCC1 EREG ERP44 ETS1 ETS2 ETV7 EVI5 EXOC3L1 EXOSC3 EZR F13A1 FAM162A FAM20C FAM241A FAM89B FAM8A1 FANCA FARP1 FAS FAU FBP1 FBXO6 FBXW11 FCER1G FCGBP FCGR1A FCGRT FCHO2 FCHSD2 FEZ2 FFAR2 FGD2 FGL2 FGR FILIP1L FIS1 FLOT1 FLT3LG FMN1 FMNL3 FNDC3B FOLR2 FOS FOXN2 FPR1 FPR2 FRMD3 FRMD4B FSCN1 FTH1 FXYD5 FYB1 FZD1 GABARAP GALNT1 GALNT2 GAMT GART GAS6 GASK1B GATAD1 GATM GBP1 GBP2 GBP3 GBP4 GBP5 GCH1 GCNT1 GDI2 GDPD5 GIMAP2 GIMAP4 GIMAP6 GIMAP7 GIMAP8 GK GLDN GLIPR1 GLIPR2 GLRX GLUL GMPR GNAI2 GNAS GNG10 GNG2 GNG5 GNLY GNPDA1 GOLGB1 GPBAR1 GPNMB GPR155 GPR174 GPR34 GPR82 GPX4 GRK3 GSDMD GSDME GSN GSTP1 GSTZ1 GTF2I GTF3A GTF3C6 GTPBP1 GTPBP6 GUK1 GYPC GZMA GZMK GZMM H1-3 H2AC6 H2BC21 H3-3A H3-3B H4C3 HADHA HAMP HAUS4 HAX1 HBA1 HBA2 HBB HCLS1 HDAC9 HDLBP HEBP1 HECTD1 HELB HELZ2 HERC1 HERC2 HERC5 HERC6 HES4 HESX1 HGF HIGD2A HINT1 HLA-A HLA-B HLA-DMA HLA-DMB HLA-DOA HLA-DPA1 HLA-DPB1 HLA-DQA2 HLA-DQB1 HLA-DRB1 HLA-DRB5 HLA-E HLA-F HMGB1 HMGB2 HMGN2 HMOX1 HNMT HNRNPA1 HNRNPA3 HNRNPAB HOMER3 HOOK3 HPCAL1 HPGDS HPSE HSBP1 HSD17B12 HSH2D HSP90B1 HSPA6 HSPB1 HSPD1 HTRA1 HVCN1 HYI ICA1 ICAM2 ICAM3 IDO1 IER2 IER5L IFI16 IFI27 IFI27L2 IFI35 IFI44 IFI44L IFI6 IFIH1 IFIT1 IFIT2 IFIT3 IFIT5 IFITM1 IFITM2 IFITM3 IFNAR1 IFNGR1 IGBP1 IGF2R IGFLR1 IGSF21 IKZF3 IL13RA1 IL15 IL15RA IL18 IL1RN IL27 IL2RG IL32 IL4I1 IL6ST IL7R IMPACT INAFM1 INAFM2 ING2 INKA1 INTS10 IRAK1 IRF1 IRF7 ISG15 ISG20 ITGAM ITGB1 ITGB2 ITGB5 ITGB7 ITK ITM2A ITPR2 ITSN1 ITSN2 IVD JAK2 JAK3 JAML JOSD2 JPT1 JUNB KCNAB1 KCNQ1 KDELR1 KDM6A KHDRBS3 KIAA0040 KIAA0930 KLF13 KLF2 KLF3 KLF6 KLHDC7B KLHL5 KLRD1 KRT10 KTN1 KYNU LAMTOR4 LAP3 LAPTM5 LARS1 LCK LENG1 LEPROTL1 LETMD1 LGALS1 LGALS2 LGALS3BP LGMN LILRA5 LILRA6 LILRB2 LILRB3 LILRB4 LIMD2 LIMK2 LMNB1 LPAR5 LPCAT2 LRMDA LRP1 LRP3 LRRFIP1 LRRK2 LSM1 LST1 LTB LTC4S LUC7L3 LUZP1 LY6E LY86 LYL1 LYRM1 LYSMD2 LYVE1 MACF1 MACROD2 MACROH2A2 MAF MAFG MAGOH MAN1A1 MAP1LC3B MAP3K7CL MAPK3 MARCHF2 MARCO MARF1 MARVELD1 MAZ MBNL2 MBOAT7 MBP MCEMP1 MCL1 MCRIP2 MCUR1 MDK MDM2 MED29 MEF2A MEF2C MEFV METRN METRNL MFNG MGAT1 MGAT4B MGLL MGMT MGST2 MGST3 MICOS10 MICOS13 MIIP MIS18BP1 MLEC MLKL MOB1B MORF4L1 MOV10 MPC1 MPC2 MPHOSPH6 MPLKIP MPP1 MPST MRC1 MRPL3 MRPS14 MRPS18C MRPS21 MRPS34 MS4A4A MS4A6A MS4A7 MSRA MSRB1 MT1F MT2A MTHFD2 MTHFS MTSS1 MTURN MTUS1 MX1 MX2 MXD1 MXD4 MYD88 MYL12A MYL12B MYL6 MYO1G MYO7A MYO9B MZT2A MZT2B NAA20 NAA38 NACA NAGA NAMPT NAPA NASP NCF1 NCF4 NCK1 NCOA4 NCOR2 NDUFA13 NDUFAF2 NDUFB1 NDUFB10 NDUFB3 NENF NEXN NFATC2 NFE2 NFIC NFIL3 NHERF2 NIPSNAP2 NKG7 NLRC5 NME2 NME3 NME4 NMI NOP10 NOP56 NPM1 NR1H2 NRGN NRP2 NSA2 NT5C3A NTAN1 NUB1 NUCKS1 NUCLEOLIN NUDT1 NUDT3 NUMA1 NUP214 NUPR1 OAS1 OAS2 OAS3 OASL OAZ1 OCIAD2 OGFRL1 OLA1 OPTN ORMDL2 OSBPL11 OSBPL1A OSBPL8 OSCAR OSTC OTULINL P2RY13 PABPC1 PABPC4 PABPN1 PAIP1 PALD1 PAPSS2 PARP10 PARP11 PARP12 PARP14 PARP9 PAXBP1 PCGF5 PCM1 PCNP PCNX1 PDCD1LG2 PDGFB PDIA3 PDLIM7 PEAK1 PEBP1 PEF1 PEPD PER3 PET100 PFDN5 PFKP PFN1 PGLS PGM5 PGP PHB1 PHB2 PHF11 PHF20 PHLDA2 PID1 PIK3AP1 PIK3R1 PILRA PIM1 PIM3 PINK1 PLA2G15 PLA2G7 PLAAT4 PLAC8 PLBD1 PLCB2 PLEC PLGRKT PLP2 PLPP5 PLSCR1 PLTP PLXDC2 PLXND1 PMEPA1 PML PNPT1 PNRC1 PNRC2 POLD4 POLE4 POLR1D POLR2L POMP POU2F2 PPA1 PPDPF PPIA PPIP5K2 PPM1K PPP1CB PPP1R11 PPP1R14B PPP2R2A PPP4C PRELID1 PREX1 PRKACA PRKACB PRKAR2B PRKDC PRMT2 PRPF8 PRR13 PRXL2A PSAP PSMA2 PSMA3 PSMA4 PSMA5 PSMA7 PSMB10 PSMB2 PSMB3 PSMB7 PSMB8 PSMB9 PSME1 PSME2 PSTPIP2 PTGER2 PTGR1 PTMS PTP4A1 PTPMT1 PTPN11 PTPN18 PTPRN2 PXDC1 PYGL PYHIN1 R3HDM4 RAB1A RAB20 RAB31 RAB32 RAB34 RAB4A RAB5IF RAB8A RABL6 RACK1 RALBP1 RAP2A RAPGEF1 RAPH1 RARA RASSF2 RASSF3 RASSF4 RBBP4 RBCK1 RBFA RBIS RBM25 RBM3 RBMX RBPJ REL REX1BD RGL1 RGS10 RHEB RHOB RHOQ RIGI RIPK2 RIPOR2 RNASE1 RNASE2 RNASEK RNASET2 RND3 RNF114 RNF130 RNF141 RNF145 RNF149 RNF19B RNF213 ROCK1 RORA RRAS RRP7A RSAD2 RTCB RTN1 RTP4 RUBCN RUFY4 RUNX3 S100A11 S100A4 S100A6 S100A8 S1PR3 S1PR4 SAC3D1 SAMD1 SAMD3 SAMD4A SAMD9 SAMD9L SAMSN1 SAR1A SAT1 SBNO2 SCAMP2 SCIN SCN1B SDF4 SDSL SEC11A SEC62 SECTM1 SELENOK SELENOP SELL SEMA4D SEPTIN11 SEPTIN4 SERBP1 SERF2 SERPINA1 SERPINB6 SERPING1 SERTAD1 SESN1 SESN3 SF3B1 SFT2D1 SH2B2 SH3BGRL SH3BGRL3 SH3KBP1 SH3TC1 SHFL SHISA5 SHMT1 SHTN1 SIAH2 SIGLEC1 SIKE1 SIT1 SKAP1 SLAMF7 SLAMF8 SLC12A5 SLC1A3 SLC25A3 SLC25A37 SLC25A5 SLC2A5 SLC31A2 SLC38A1 SLC38A2 SLC3A2 SLC40A1 SLC4A7 SLC9A9 SLC9D1 SLCO2B1 SLFN5 SMAP2 SMARCC2 SMCHD1 SMCO4 SMIM26 SMIM3 SMS SNRNP200 SNRPG SNX10 SNX29 SNX5 SNX9 SOCS1 SOCS3 SOCS6 SOD2 SORD SORL1 SOS2 SP100 SP110 SP140 SPAG9 SPATA6 SPATS2L SPECC1 SPEN SPINT2 SPOCK2 SPON1 SPRED1 SPTLC2 SQOR SQSTM1 SRGAP2 SRGN SRM SRP14 SRP72 SRRM1 SRRM2 SSB SSPN SSR2 SSR3 ST13 ST6GAL1 STAB1 STAT1 STAT2 STAT3 STEAP3 STK11 STK17A STK17B STUB1 STX11 STX2 STXBP2 SUB1 SUGP2 SUMO1 SUSD3 SWAP70 SYK SYNE3 SYT17 SYTL1 TAF15 TAF1D TAF9 TAFA2 TAGAP TAMALIN TANK TAP1 TAP2 TAPBP TARS1 TASL TATDN3 TBC1D1 TBC1D12 TBC1D14 TBC1D22A TBC1D2B TBC1D9 TBL1X TBXAS1 TC2N TCEAL3 TCEAL4 TCF25 TCF4 TCN2 TDRD7 TECR TGFBI TGFBR1 TGM1 TGM2 TGOLN2 THBS1 TIAM1 TIFA TIMP2 TIPE2 TK2 TKT TLN1 TLR5 TMED2 TMEM123 TMEM140 TMEM14C TMEM167A TMEM176A TMEM176B TMEM179B TMEM18 TMEM220 TMEM256 TMEM37 TMEM50A TMEM50B TMEM59 TMSB10 TNFAIP2 TNFAIP3 TNFRSF1B TNFSF10 TNFSF13 TNFSF13B TNNT1 TNRC18 TOMM20 TOMM40 TOMM7 TOR1B TPCN1 TPGS1 TPST2 TPT1 TRAFD1 TRANK1 TRAPPC2B TRAPPC6A TRAT1 TREM2 TRIM21 TRIM22 TRIM44 TRIM5 TRIM69 TRIM8 TRMT1 TSC22D1 TSC22D4 TSEN15 TSPAN3 TSPAN33 TSPAN4 TSPO TTC3 TTC9C TTL TUBA4A TUBB TUBGCP2 TUFM TUSC1 TUT7 TXN TXNL4B TYMP TYW3 UBAC1 UBALD2 UBE2D1 UBE2D3 UBE2F UBE2L3 UBE2L6 UBE2S UBN1 UBXN1 UFC1 UNC5B UPP1 UQCR11 UQCRB UQCRH USF2 USP15 USP18 USP25 USP53 UTP18 VAMP2 VAMP5 VAMP8 VASH1 VAT1 VCAN VEGFB VENTX VGLL4 VIM VMA12 VMO1 VMP1 VPS13C VPS36 VRK2 WARS1 WASF2 WDFY1 WIPI2 WLS WSB1 XAF1 XRCC5 XRCC6 XRN1 YARS1 YBX1 YBX3 YPEL2 YPEL3 YWHAB YWHAH ZAP70 ZBP1 ZC3HAV1 ZEB2 ZFHX3 ZFP36 ZFP36L2 ZFYVE16 ZMYND11 ZMYND15 ZNF106 ZNF428 ZNF503 ZNF524 ZNF652 ZNFX1 ZNG1B ZPR1 ZSWIM7 ZYX
